Paper: PMC7780055
Gene lists read by software from the paper's tables and supplementary files (Rummagene). Names were converted to human gene symbols, whatever the organism studied; row order is not kept.

Column: CAS-112-422-s005.docx-0-Cell_line
Caption: by short tandem repeat‐based DNA profiling. The chicken DT40 cell lines (Supporting Information Table **S1**)  TABLE S1  Click here for additional data file
Genes (13): RAD18 XRCC6 REV3L XPA BRCA2 ATM PARP1 AICDA BRCA1 POLB FEN1 TDP1 MSH3
